Paper: PMC12077006
Source: Rummagene, which extracts columns of genes from supplementary tables. Genes are given as human symbols even where the study used another organism, and not in the table's order.

Column: 41232_2025_379_MOESM1_ESM.pdf-0-Primer_name
Genes (8): SOX2, TBXT, PECAM1, KDR, GAPDH, ABCG2, FLT1, BST1
